Paper: PMC7824099
Gene lists read by software from the paper's tables and supplementary files (Rummagene). Names were converted to human gene symbols, whatever the organism studied; row order is not kept.

Column: metabolites-11-00006.nxml--Gene
Genes (27): TFCP2L1, MCPH1, DLG2, MTAP, CDH11, CD82, SLC9A3, IBTK, ZFHX3, LDLRAD3, CDKN2B, MYL2, ST18, NRP1, NSG2, SPOCK1, ALK, MRAS, SP3, FGF9, HDAC4, NOX4, SPSB4, CYP2B6, VAPA, AHRR, KCNE4
